Paper: PMC6008390
Source: Rummagene, which extracts columns of genes from supplementary tables. Genes are given as human symbols even where the study used another organism, and not in the table's order.

Column: fmicb-09-01215.nxml--Marker
Caption: Table **3**  Immunophenotypic characterization of C91/PL and C91/III cellsCD1aCD2CD3CD4CD5CD7CD25CD34CD117CD133CD54CADM1FOXP3
Genes (10): CD4, CD7, ICAM1, FOXP3, KIT, CD5, CD2, CADM1, CD34, PROM1
